Paper: PMC11661864
Gene lists read by software from the paper's tables and supplementary files (Rummagene). Names were converted to human gene symbols, whatever the organism studied; row order is not kept.

Column: NIHMS2038875-supplement-1.pdf-6-Vector_name
Genes (6): CSPG4 PRRT1 FKBPL GPSM3 DXO EGFL8
